Gene lists read by software from the paper's tables and supplementary files (Rummagene). Names were converted to human gene symbols, whatever the organism studied; row order is not kept.

Genes (57): CD40, IL2RB, ICAM1, IGFBP3, ANG, BCL2, BAX, TIMP2, SELP, ADIPOQ, POMC, FGA, C3, AGER, HP, IGFBP2, APOE, RETN, CCL2, GPT, VWF, CD14, VCAM1, ENG, HGF, VEGFA, INHBA, DPP4, APOB, APOA1, IL6ST, LEP, EGF, CXCL8, IGF1R, IL2RA, TGFB1, IGF1, SGK1, GH1, IL6R, ACE, PLAT, TNFRSF1B, FTH1, SELE, AHSG, SERPINE1, CDK5, HSPA1B, IL18, FAS, IGFBP1, CRP, IL6, SHBG, CTSB
Column: supp_dc08-1935_On-line_appendix_010809.doc-0-Official_Symbol
Caption: Online-Only Appendix

Genes (12): TIMP2, ADIPOQ, HP, CCL2, IL2RA, HSPA1B, CRP, SHBG, IGFBP2, ENG, LEP, GPT
Column: supp_dc08-1935_On-line_appendix_010809.doc-1-
Caption: Online-Only Appendix

Paper: PMC2699726
